Paper: PMC9424258
Source: Rummagene, which extracts columns of genes from supplementary tables. Genes are given as human symbols even where the study used another organism, and not in the table's order.

Column: 41598_2022_Article_19182.nxml--Module_ID_color
Caption: modules33, where data were analyzed through the use of IPA (QIAGEN Inc., https://www.qiagenbioinformatics.com/products/ingenuitypathway-analysis). Table **2**  Representative master regulators predicted to be activated or inhibited (|z-value|> 2.0) and upregulated (1.5 < z-value < 2.0) are briefly summarized for the four identified WGCNA modules; top annotations of canonical pathways and diseases or functions are also providedTop master regulators8.67E−08PTF1ACBLCNDRG1plasminogen activatorSERPINB2CDC25ACHEK1ALDH3A1Glycoprotein 1BGP9MMP8GLI1F3–F7RAP2B1.94E−17CLPPMYCBRD4CTDSP1CUL4BHMGCRRND3RPS14PFDN5FBXL14AMBRA1FBXO32CXCL14PTPN2PCGEM1Mir200VWFZEBInsulinUSP8LCK/FynSH2D2ACD3PIK3C3growth factor receptor5.56E−16KDM8UBA1MYCNCREBZFZMIZ1Max-MycRAD21SP1-c-MycUSP10H2AXImportin alpha/betaMAP3K12Ep300/PcafRASAL1XBP1p70 S6kHDAC10TRIM28SIRT7TCRJmy-p300miR-483-3p (miRNAs w/seed CACUCCU)RNF21.86E−05NABP1ZEB1ARG2CD47TPOR dimerJINK1/2CST5SYVN1(GLI1
Genes (49): TP63, ERBB2, YAP1, ERN1, KDM8, VEGFA, HIF1A, IGF1, UBA1, HRAS, SYVN1, STK11, AKT1, ESRRA, CSF1, NR5A2, SP1, LARP1, IL15, ATG7, SOX2, CLPP, HGF, CEBPB, IL4, IL5, TSC2, NFE2L2, PRL, SMAD3, INSR, STAT3, MLXIPL, EGF, RICTOR, KLF3, ANGPT2, EGFR, GLI1, FGF2, SLC13A1, HMGA1, TGFB1, CST5, JUN, XBP1, MYCN, CD38, CTNNB1

Column: 41598_2022_Article_19182.nxml--Canonical_pathways
Genes (50): KDM8, TRIM28, RASAL1, BRD4, USP10, CD47, PTF1A, XBP1, MYC, SH2D2A, CHEK1, ZEB1, PIK3C3, SIRT7, FBXO32, RAD21, ZMIZ1, NABP1, MMP8, USP8, RPS14, PTPN2, CREBZF, CST5, NDRG1, CXCL14, FBXL14, MYCN, H2AX, PFDN5, CLPP, CBLC, CTDSP1, CDC25A, HDAC10, HMGCR, VWF, SERPINB2, RND3, GP9, GLI1, RNF2, ARG2, SYVN1, UBA1, AMBRA1, CUL4B, ALDH3A1, RAP2B, MAP3K12
